Source: Rummagene, which extracts columns of genes from supplementary tables. Genes are given as human symbols even where the study used another organism, and not in the table's order.

Genes (5): PAX6, CACNA1F, GPR143, SLC38A8, OCA2
Column: v1.xml-Table_1-Gene

Paper: PMC13634048
